Paper: PMC11369621
Source: Rummagene, which extracts columns of genes from supplementary tables. Genes are given as human symbols even where the study used another organism, and not in the table's order.

Column: ccr-23-3720_supplementary_data_s1_suppsd1.xlsx-Small_Variants-Unnamed_10
Genes (24): MSH3 PTEN RAD54L BRCA1 ATRX WRN BLM FANCC BARD1 RAD17 CREBBP ERCC2 BRCA2 RAD23A PRKDC PBRM1 TP53 FANCA APC ATR ARID1A ATM RB1 CDK12

Column: ccr-23-3720_supplementary_data_s1_suppsd1.xlsx-CNA-Unnamed_1
Genes (42): XRCC2 PTEN CREBBP RB1 CHEK1 CDKN2A MSH3 FANCM RAD50 ATM XRCC3 PBRM1 NBN PRKDC WRN KMT2A BARD1 CDK12 RAD51C BLM ARID1A RAD51 FANCI PALB2 FANCA BRCA1 RAD54L ERCC2 BRCA2 FANCC APC ATR RAD51B CHEK2 TP53 RAD17 RAD51D RAD23A RAD52 FANCL BRIP1 ATRX

Column: ccr-23-3720_supplementary_data_s1_suppsd1.xlsx-FusionTranscript-Unnamed_2
Genes (8): ATRX PTEN NUDT3 RPS10-NUDT3 AP2B1 RCBTB2 NRIP1 RB1

Column: ccr-23-3720_supplementary_data_s1_suppsd1.xlsx-FusionTranscript-Unnamed_4
Genes (8): ITM2B RAD51B RCBTB2 ARL4D BRCA1 RB1 DIAPH2 FANCA
